Paper: PMC12489129 (part 2 of 4)
Gene lists read by software from the paper's tables and supplementary files (Rummagene). Names were converted to human gene symbols, whatever the organism studied; row order is not kept.

Column: 41598_2025_16523_MOESM6_ESM.xlsx-Sheet13_UpDown_Isoform__RNA-Gene_name
Genes (1314): GCAT, DHX37, ZNF263, NUP93, RDH5, NDUFAF3, MT-CO3, POLR1G, SYDE1, TEAD3, PSMB10, SSR4, RPL36A, BLCAP, SZRD1, FLAD1, TBL2, HEXIM1, TBCC, ZNF785, ATP6V1F, SUPT4H1, DGCR2, CLUH, PRDX5, SUGP1, YIF1B, DCAF8, MPI, RPS9, TMUB1, EEF1D, SOCS3, PIGO, TRIM11, ENDOD1, AARSD1, CDK2AP1, MRPS24, MDP1, PCBP4, TGIF1, NOP2, BICD2, RTL8B, SLC38A12, MCTS2, FOXK2, PGF, AACS, MRPL12, GANAB, YWHAE, NAPRT, TIMM13, PCIF1, MYO1C, OS9, TCF25, CXXC1, EIF3I, SLX9, PSMC3, LGMN, INTS11, LZTS2, TERF2, PGAP3, LY6G5C, DBNL, COMMD5, KLF16, MTERF4, SERF2, ZMAT5, B4GALT7, SMCR8, SCO1, MTMR14, SRA1, TBC1D3E, VAMP5, CTNND1, TMEM138, DPM2, ATP5PD, TTYH2, FAAP20, COL1A1, ZNF691, ZNF511, SLC26A11, PIM1, CCDC43, PIGL, DTX2, PPIB, CHMP2A, SLC35A2, PARP6, NCKIPSD, SYP, ELF4, CARD10, TBX1, EEF1B2, UBALD1, BRMS1, COQ6, PPP1R14B, ACAP1, A1BG, DDX49, ELOVL3, GGA1, TMEM14B, ZNHIT2, MVK, CTSB, IGFBPL1, NSMCE1, B3GALT6, FAU, SETD7, FITM1, CTNS, TIMP1, FKBP2, PSMB4, ITGA7, ACTG1, HOXB2, KIAA1191, DDX41, NUDT16L1, SRSF9, TMCC3, PGS1, AK2, SELENOK, ABT1, TST, HPS4, MRRF, NEK8, ZFAND6, MRPL43, ATXN7L3, PRR5, GBA2, RRP36, KCTD5, ALDOA, RRP8, SNRPN, RPS21, RPL37, ARHGEF10L, ROMO1, TRDMT1, SPPL2B, SPG7, TSEN34, PLXNA1, GNAZ, HLA-A, NBEAL2, FUOM, SSU72, BIN1, DHODH, CCL26, MYADM, PHYKPL, SPSB2, KRTCAP2, MYD88, BOK, PAOX, CKB, BCAR1, TMEM183A, ATAD3B, TTYH3, MVD, ZNF746, MTRFR, PECR, TUBA1A, KMT5C, TMEM45B, TIGD5, UBN1, PIGG, AHNAK2, RIPOR2, SPAG7, CHRNB1, RARRES2, RPL36, ST6GALNAC4, MXRA7, ANAPC11, KCTD2, PRDX1, STX10, IRX3, ZNF747, CALR, DOT1L, CNPY3, PRMT7, ZNF593, ADPRM, FST, BCKDK, MRM1, PSMD13, MRTO4, DHCR7, PACS2, RCC1, SRF, MSI2, EMP3, TMBIM1, TMEM101, CCN1, EIF2A, ZCCHC3, THSD1, RPS2, B4GALT1, GADD45G, UBE2Q1, ARFIP2, SIRT7, RPGRIP1L, EXOSC5, RPL17, PRMT1, FOSL2, KDELR2, TMEM109, GPI, ZNF576, SH3BGRL3, TRMU, TEX264, ABCD4, ATP5MF, HCFC1R1, RFLNB, WRAP73, ATRAID, IDNK, OGFR, ARMC7, OTUD1, CTSZ, ECSIT, MYDGF, SPTLC1, MRAS, TFE3, APEX1, MRPL22, BCL3, KIAA1755, ATP5MC1, UCK2, VMA22, DOK7, HSD17B8, CHKB, CCDC97, MPV17, DPH2, JSRP1, CLASRP, NACA, RPLP0, COL12A1, SERINC2, DECR2, NDUFV3, RPL34, CXXC5, RAB11FIP5, SARM1, ALDH3B1, CNN2, CHD3, EIF4A1, TUBB3, PPCDC, FIS1, GAMT, GLIPR2, CD63, ADORA1, VPS28, TMEM198, SAP30BP, ZNF513, PRKD1, EXOSC3, SDHC, ATP5F1B, ARL6IP4, RAPSN, SERPING1, RHBDD2, CFL1, RRP7A, TADA3, TTC9C, CHST15, GPN3, BCL2L2-PABPN1, BLOC1S4, CD82, C12orf57, GABARAP, DPH1, CD34, PNPLA2, ZNF384, CYRIB, THTPA, TRIM4, IGF2BP1, UCP3, PFKFB3, AP3D1, USF2, CDK5, KCNB1, URB2, RBFA, TMEM158, YBEY, MMAB, SMARCC2, ADAMTS15, TMEM208, RPS27A, SRSF8, PTGER2, EIF6, RBM6, LYPLA2, DYRK3, PCYT1A, PAMR1, LMF1, TNNT2, CFL2, WDR46, ALG3, OLFML3, ZNF106, LAMTOR2, MYG1, PHB1, ABI1, CHD7, TPM2, URM1, NSUN4, UTP4, RPS8, HLA-E, COMT, ERCC2, STING1, CCDC9, SH2B1, IGF2, HYOU1, SDR39U1, STARD13, HYPK, KLF2, SNX1, RPL26, CYP27A1, RASSF4, LETMD1, THAP3, ERCC1, DNTTIP1, LRCH4, PCID2, NEIL2, NDUFS6, RHBDD3, NBDY, CASTOR1, VHL, MGAT4B, TSPYL2, RPL14, LRWD1, RPS17, ASPSCR1, KIFC3, PGAM5, KHSRP, IDH2, POLR3D, DOHH, STIP1, ANKS3, PLIN3, STAT6, SAMD4B, RAF1, VCP, UBA52, ATP6V0E2, ISG20L2, CBY1, ZYX, NUDT14, PSEN2, TMEM108, NCAM1, IVD, UROD, GPR153, GNB1L, RAB11FIP3, SRRM2, TOMM40, PHKG2, RPLP2, CBX6, TMEM14C, LHPP, DYNLL2, PIGT, P2RX6, ANKRD1, SELENON, C11orf16, SLC22A4, USF1, ARHGEF1, CACYBP, NUP62, TMEM234, SCLY, SLC29A1, ACTN4, MLST8, VPS4A, RPL15, HIP1, CAPZB, ZNF783, SLC27A1, NFRKB, COL1A2, TRAPPC3, BAIAP2, ZBTB9, LRRC4, KLHL29, GTPBP6, NFASC, NHERF1, APH1A, CDC14B, UBB, NKRF, AKT1, SPIRE1, RPS15, ASCC2, ZC3HAV1L, GNAS, RPS15A, NUDT22, PLAC9, RPL19, DDX39B, MARK3, RPS16, SLC12A7, RBM3, TARDBP, WBP1, FRMD8, WDR13, SH3GL1, TMEM134, CUEDC1, METTL5, POLR1A, NDUFB6, GPX4, PRSS53, GPX3, SLC39A4, PEX16, BABAM2, FMC1, TRMT61A, SMARCD3, NFIC, GSTT2B, PLD3, GYS1, CMC1, OGFOD3, RND2, FHL3, SPRY4, PIEZO1, SLC10A3, UQCR11, PTRHD1, CES2, CASKIN2, RPL8, SSNA1, WLS, LZTS3, IGFBP6, RPS11, SH2B2, ALKBH2, RPS20, PSMA3, MICAL1, PPP4C, APEX2, PRR14, NDUFB8, SHISA9, BANP, RHOG, CCNL2, EWSR1, SPHK2, STYXL2, PMF1, CDC123, CD81, SPOUT1, SMPD2, GSTK1, HLA-B, CLK2, MED15, CHMP7, STAU1, SLC41A3, PPFIA4, CRTAP, CCAR2, MAP3K12, SHD, MAGED2, PWP2, ERVK3-1, PLEC, RBBP4, C1QTNF6, NPM3, S100A16, ORMDL2, NPM1, PDGFB, KCTD10, AMOTL2, MRPL27, STK11, RCL1, CDH15, ALDH18A1, PDIA3, CAVIN1, HDDC2, CDC42EP2, ARHGEF18, TUBB2A, TJP2, ADCK5, NOP16, RPL12, TMEM178A, TRAPPC6A, TLNRD1, GRHPR, HM13, C8orf33, PPM1F, RPL11, DES, TNK2, MRPL30, SGCA, CC2D2A, CCDC12, SLC27A5, LBH, RUBCN, MPND, CPNE1, CDC42SE1, ZNF428, TSPAN9, FMNL1, UBE2J2, HUWE1, ARL4A, BCL7B, EFEMP2, MGST1, SLC25A29, GNB1, SCAND1, C2CD2L, RPS7, MOB3C, RPL9, P4HA2, TMEM35B, CCT3, SSH3, JAGN1, TMEM186, IKBKG, BACE2, GPR62, PCBP2, CRELD2, GRK4, NDUFS2, PSMB6, UBOX5, LRP1, RPL10A, EIF3G, OVCA2, MRPL54, MGRN1, L1CAM, AURKAIP1, NCKAP5L, ASAP3, LSP1, CORO1B, PSME1, THRA, NUBP2, POR, GIPC1, PEX26, PRPS1, ZNF138, RPL18, MBD3, ATP1B3, GADD45A, NEXN, NDUFA13, SELENOH, DDAH2, CLTB, ECHS1, FAM156B, ZNFX1, LTBR, CAPG, RPL35A, MRPL38, ABHD8, POU5F1, VMA12, PCDHGB2, WNT9A, HMCES, YJU2, MAP3K14, PFKP, RPL37A, PSENEN, COL6A1, EBP, SNTA1, DYNC1H1, ABCC10, IRF1, PIP5K1C, RBIS, SIPA1L3, BMP4, PDCD2L, ALKBH4, RBCK1, RPL10, ATXN2, RAPGEF1, CCM2, ALPL, HSPA8, PSMG2, EVI5L, SNRPA, BMF, TULP3, AIMP2, REEP6, SERPINB9, UBXN1, PGD, RUNX1, MYL12A, PBX2, MAP7D1, CASP9, SIRT2, TSSC4, HIKESHI, FLVCR2, ERAL1, CLIC3, NDUFS3, GALE, MECP2, LZTS1, CCDC51, DDX28, RNF126, TBC1D2B, ABHD14A, NME1, INAFM2, SLC4A11, SRSF7, TMEM141, TPST1, NECTIN2, TRMT2A, IL17RA, PGGHG, FAM117A, STK39, WIPI2, DELE1, AKAP17A, DALRD3, MPV17L2, CYB561A3, DAG1, COMMD1, LRP5, SNX33, KRT7, POLR1C, MAP3K7CL, LRRN4CL, POLR1H, AHCY, PPP1R35, MEF2D, RPIA, SKIC8, HS6ST1, IP6K2, MIDN, SETMAR, ARHGEF10, RPS5, HSPA5, PRDM2, IGF2BP2, TPD52L2, SIGMAR1, VMP1, STXBP1, MYL4, ENTREP3, SCRN2, PCNX3, RTF2, RAD23A, VPS26C, RBM23, DDOST, PDLIM7, TSPAN15, TUFM, NUDC, ATG4D, FADS3, KDELR1, ATAD3C, TNFRSF12A, CTTN, DBN1, NEDD8, TMEM205, ITPA, OLFML2B, HSD17B10, C8orf58, RPL26L1, PUS1, FDPS, NAA60, NDUFB11, SERTAD1, MRPS2, PIAS4, STT3A, DAPK3, BAG3, MRPL40, FBXL12, EIF5AL1, RPL23A, IFI27L2, SYCE1L, CORO7, CREB3L1, RNF121, SERPINF1, MIDEAS, MICOS13, TBC1D9B, HDAC3, NOL6, TRPM4, ARHGEF2, HABP4, MAPK9, MARCHF9, PPFIA3, EIF3CL, CFAP157, UPP1, MRPL15, DUSP4, PTMS, MRPL17, RPUSD4, MYL6, PRDX3, ALG13, ARF1, NOCT, RFXANK, TPPP3, NDUFB2, ITM2C, RXFP4, CDKN1C, CAPN15, DUS2, PLSCR3, ABCF2, DLG4, STK25, FBXW4, NSMF, ZNF77, ACIN1, TRAPPC1, XPNPEP1, RAI14, FKBP10, UPRT, PSMB2, CHRNA1, CDC37, TBC1D10B, PSME2, MDH2, EVC2, HOXC10, STRADB, PYM1, DYRK2, CEP164, LRRC14, G6PC3, DDRGK1, PAXX, DHRS4, EIF4H, TEDC1, DNAJC5, SLC35B1, RPL7A, PRR3, RRS1, GDI1, EMD, OBSL1, FGFR4, S100A4, PSMB1, PCGF1, ZDHHC8, THBD, COG8, PER1, NACC1, PCYOX1L, GFRA1, SUMF2, FARSA, FAM53C, CST6, SEPTIN9, IBA57, JMJD6, TNIP1, NTHL1, PA2G4, BSG, THAP7, RASSF7, TWNK, PQBP1, TXNRD3, SCD5, C11orf52, RPL35, RPL6, DOK1, EIF4A2, RPL13, KLF13, BRF1, LARGE1, COPS7A, GNAI2, MTCH1, TIMM17A, WDR55, BFAR, NDUFB1, CST3, RPL27A, PYCR2, ACAT2, RBM42, DLL1, PMM1, EIF4E2, AOPEP, SSBP3, COL3A1, CLPP, GAR1, DNAJB1, IGSF8, CUTA, DAXX, SHISA5, HSPA1A, TMEM259, NSDHL, COG2, THOP1, TAOK2, ADRB2, PSMB7, BAG1, BLOC1S1, IP6K3, TOB2, KIRREL1, DDB1, TTLL12, IKBKE, STX4, MRPL58, ARHGDIA, HECTD3, EHD4, DGUOK, PIGS, USP22, FAM50A, CMTM7, RPS19, FTH1, AP1M2, LSM7, PPP1R18, HTRA3, DHDDS, UBA1, TMEM120A, PHF23, ITFG2, HACL2, CTSA, ITGA3, TMBIM6, RAB34, RPS10, STOML1, BOLA2-SMG1P6, EOLA1, CUEDC2, POM121, BLOC1S3, COASY, STAM, OAZ2, TRAF4, FLT3LG, RPL29, LIX1L, PPRC1, DNAJA3, DNASE1L1, MYCL, AJUBA, NAGLU, SERPINH1, TUBGCP2, CLPTM1L, SOD2, CYB5R1, MYMX, HSF2BP, TRIM16, HNRNPC, FAM222B, POLR2F, RPL3, DAP, TBL3, HNRNPM, SMIM7, QARS1, PSKH1, ARPC4, ARPC1B, DYNC2I2, TRABD, AHDC1, MTX1, PTTG1IP, PACSIN2, SNN, RTN2, GPC1, TRAPPC5, PMPCA, DIPK2A, KLHDC4, ATP5F1D, RBM8A, CRYAB, RNH1, RNF25, MGAT1, ALKBH7, FLYWCH2, UFD1, SARNP, SHB, PRELID1, RNF181, AKR1B1, NOB1, HCCS, HNRNPA0, DDX47, RPL18A, NUBP1, NHP2, ADARB1, GUK1, CRABP2, MRPL16, CHPF2, SIK1, RSU1, ARRB2, FANCE, CA11, DPF3, EIF5A, TCEA3, XPA, RNPS1, ELOVL1, LRRC75A, ELOVL6, TGFB1I1, ANKRD44, EFHD2, ATP1A1, PSMB8, UNC119, MYL10, TPCN1, TTLL5, HEYL, VRK3, DCHS1, FLOT1, EIF2D, EIF3K, MANF, P4HB, TLE3, CD151, FAM156A, RPL24, CNKSR3, EFNB1, UBE2I, DOLK, RPS19BP1, DOLPP1, S100A6, NPIPA9, DUSP5, RHOC, MED27, FLNA, HERPUD1, PPARD, GCC1, GGT5, ENTPD4, PEA15, RPS26, BCS1L, U2AF1, ANKLE2, CD2BP2, DCN, VARS1, HINT1, MOB3A, RPSA, PUF60, FBXO32, CSNK2A2, PDCD2, SUN2, AAMDC, TCEAL3, EIF1AD, NNMT, C1R, RCSD1, SBK2, CDV3, BCL7A, KXD1, TP53I3, MRPS17, CDK5RAP3, RARG, HSCB, RBX1, RPN2, TBC1D10A, NADSYN1, LMNA, NDUFA11, EEF1AKMT4, ZNF865, THAP11, SLC5A6, BAZ2A, NME3, LSS, NAA10, F11R, HCFC1, S100A2, ZNF689, SRRT, EHD1, POLD2, SLC7A7, PIN1, ZFP36, DBP, SREBF1, OPA3, MRPL21, ATN1, DERL2, NIBAN2, ACTB, CIRBP, RACK1, FUCA1, TRIP6, NME2, RNF167, CAV3, COPA, FERMT2, NGFR, TBC1D2, PSMA7, MALSU1, FBXO10, SPATA21, WDR5, SCNM1, JOSD2, TCOF1, EMC9, MRPL2, CDK2AP2, GTF2H2C, C1QTNF5, CTSD, PPL, MRPS18B, TVP23A, PDLIM4, WDR74, EMP2, CPSF1, UTP11, PSMB5, UFC1, ZFYVE21, TLCD1, TAX1BP3, MAPKAPK2, ADORA2B, TRMT44, TSPO, PEX11G, DYSF, MLF2, DYNLT2B, MMP19, SAT2, MCL1, SDF2L1, LRRC47, STX1B, ARHGAP23, POLR3H, TMEM50A, VASP, SRSF4, A4GALT, ASPHD1, TRIM28, DNAJC17, GAS6, SYTL2, TOMM22, TRMT112, TNFAIP2, TMEM179B, PES1, ANAPC2, DPYSL3, ITGAE, APP, TMEM222, GGCX, PCBP1, IST1, ATG101, SFRP5, NSD2, NRSN2, ARL6IP5, MTA1, CPSF4, FDFT1, GSTP1, ZNF787, SELPLG, NDST1, UBIAD1, RPS29, CCNQ, VILL, DRAP1, FCGRT, PTDSS2, BYSL, MRPL24, RNF216, CHST12, IFFO1, MAGEF1, FGFR1, MANBAL, PVR, RRAD, HADH, ISOC2, TIMM8A, OAZ1, CFDP1, PITX3, EEF1A1, CTIF, YIPF3

Column: 41598_2025_16523_MOESM6_ESM.xlsx-Sheet14_EarlyUp_Isoform__RNA-associated_gene
Genes (790): KDELR3, NME1, MLST8, SERINC2, FHL3, DNTTIP1, RPS28, TRIM8, ABCF3, CARHSP1, EIF6, TMEM198, SERPINB6, ABLIM3, NDUFAF3, COA8, NMNAT1, CXCL12, ERBB2, STARD10, PEDS1, PSMB7, RPL15, RAB7B, NCDN, AMMECR1L, GPR137, UMAD1, DPYSL4, MIF4GD, CLCN7, PGPEP1, STEAP3, HSPA5, ACTR10, SLC43A2, PDLIM2, SWI5, TCTA, VPS37C, VPS33A, MYO18B, ORAI3, PITPNM1, DEGS1, C19orf53, CTSD, RER1, MARK4, HSP90AB1, ACCS, SWSAP1, OAZ3, RAB40B, NRIP2, PSMG4, SPATA33, TMEM8B, TALDO1, DBN1, SIK3, UROD, ATOSB, COX5A, CCDC126, ZACN, AIMP2, MED8, TPM2, RNF41, CIMAP3, TNNT2, SLC16A13, NRL, SAYSD1, TMEM138, IFITM1, PPP1R15A, TMEM231, C2orf68, TRAPPC2L, NCS1, MOSPD3, BET1L, PGLS, EI24, CNP, RNF227, PARP3, CCDC28B, ADGRE5, COX17, CYSTM1, YKT6, ADAMTS12, TUFT1, IFITM3, ADRM1, MAX, HLX, PHLDA3, MTG1, GEMIN8, CIZ1, MAZ, COPE, MAU2, BLCAP, SLC25A51, FRAS1, ATP6V0D1, GARS1, BAG6, EDC3, GABARAP, MOAP1, PRDX1, NPR2, GOSR2, EXD3, PIM2, PALM, TSTD1, GPC4, MSN, AGT, PRDX2, MRPL57, KRTCAP2, ZNF586, CLBA1, PML, PPIA, NDUFS3, ZNF875, NINJ1, MED9, TREH, ZNF880, HLA-E, CD151, POLR2G, C20orf96, MRPL24, FOSL2, FCGRT, SPSB2, PKP1, GUCA1B, DAZAP1, TMEM219, TRIB1, AOPEP, TGFBI, CD81, ACADVL, SNRNP200, SLC48A1, BCL2L13, RNF181, RBM4, DNAJA3, DHRS3, TMEM141, NPC2, IER3, TMEM223, FDX2, DNPEP, PHF1, RABL2B, MRGBP, TXNRD2, RPS21, TEX261, SNRPC, SPARC, CHMP7, ZNF853, WDR55, ZNF513, SCRIB, DGCR6, CNPY3, TPD52L2, UBAC2, ZSWIM4, CDIP1, HSCB, GAB2, REEP5, RNF19B, TMEM53, ADAMTS7, C4A, SH2B3, CBR1, ATP6V0A1, KLHDC3, SLC39A11, LRP10, MFSD11, ISOC2, SCAMP2, CLP1, PGS1, UPP1, PEF1, SMC6, EPS15L1, MSRB1, MGAT4B, PDHB, GUK1, LAGE3, GALNS, MPST, FKBP11, CNNM4, RNF220, NEU1, GMIP, PTPMT1, RSU1, NUDT18, AJM1, OSR2, TMCC1, RCE1, ZNF814, MOGS, PRDM11, ATXN7L3B, CRTAP, PSMD4, SCAI, COX14, EIF3I, SPATA2, PTGES3L, ITGB5, VPS25, UBE2D4, ZNF226, CYB5D2, TOR1A, HYPK, EXTL1, PRCC, ANGPTL6, SPNS1, ACTN1, CBLB, GRN, SSU72, DES, INSIG1, PHC1, TMEM167A, TOMM7, VMAC, RNH1, MARCHF2, FAM222A, LPCAT3, TMED3, EXOC3, HCST, GNPTG, PDLIM5, CDK11A, CCDC32, C1R, MPRIP, MARS2, ECSIT, STOML1, TPI1, TMEM205, VASH1, TNK2, DDAH2, RALY, HGS, POFUT2, MYDGF, PDIA3, DNAJC14, TM9SF1, PDK2, NANOS3, ATP6V1F, OTUB1, METTL13, UQCR11, SDSL, OTUB2, RPP21, ELK1, AHNAK, SSC5D, SRPRB, TBC1D13, PCCB, PHLDB1, MRPL55, NSFL1C, COASY, YWHAE, MCOLN1, DENND5A, CS, METTL2B, ARFIP2, STK25, MDK, BID, AGRN, FBXO44, LGMN, PSMD3, MTERF1, NAGK, PSMG2, P3H4, CIB1, ATP5PF, C1S, COMMD7, MICU1, PRAG1, TM6SF2, ATP6V0B, DIMT1, MACROD1, ARPC5L, SMIM11, RNF121, NOP56, DUSP13B, ABCA2, MOB3C, UBL5, IL32, GPC2, MDH1, MED27, HINT2, KDM2A, SYNGR1, ATP6V0C, CIAO1, PWWP2B, GDPGP1, RAB32, TRMU, DMAC2, TSPAN14, TNFRSF10B, CHIC2, PRMT2IP, FLOT2, CLU, LRIG1, TRPT1, GGA3, TRAPPC3, MTFR1L, MIEF2, SLC8B1, ALAS1, DPAGT1, TOR1B, CAMK2G, STAT3, MED10, PTPA, ZSWIM8, RNF31, SLC25A17, ZNF587, SLC39A4, NOMO2, ANXA6, ZSWIM7, NUDCD3, RFXANK, POLR2E, MTA2, ENO3, FKBP10, HADHB, KATNB1, HIGD2A, NDUFAF8, PEX19, FHOD3, RAB5B, HK1, PLSCR3, PCED1A, C1orf122, ORMDL3, CNDP2, THTPA, HSD11B1L, TLCD5, TBC1D25, C19orf12, MRPS7, R3HCC1, AHSA1, RHOA, FAM219B, C5orf46, PDLIM1, ZNF425, ECH1, CTSA, GALM, QDPR, ATPAF2, CD63, MRPL18, GLMP, SPG7, ZNF28, RAB24, SIRT4, ROGDI, COMMD5, DGCR6L, PDHA1, ZNF394, TXNL4A, CISD3, M6PR, FLCN, FADS2, FBXW5, CLTA, OGFR, IRF7, TGFB1, TTC5, ZNF324, EIF3K, REX1BD, LOC728392, SAMD14, PEA15, ATP1B3, MORC2, BLVRA, YARS1, PIP4P1, TOMM22, SEC13, CDK10, MAP1LC3A, BOLA1, LIN7B, FOXO4, VAMP8, EIF1AD, TPRG1L, LTAP1, RGS19, TADA3, RPS6, ZDHHC4, MOCS3, C15orf40, FNBP1, PTGDS, PPP1R14B, MAGED2, SPATA24, POLR2J, B4GALT5, ADGRL1, EIF3G, MZF1, ISCU, TEF, MED19, TMEM234, IMP3, UQCR10, HM13, COQ4, FTCDNL1, DGLUCY, MOCS1, SHFL, MRPS18A, LOC102724594, MAGEH1, SLC3A2, ACOT1, DCTN2, SGSH, RPL30, BTG2, TMEM41A, ITFG2, ELP5, MAF1, NCKAP5L, COPS7A, UBAP2L, TPM1, SLC29A1, HAGH, TMEM233, TEX264, RPS19, UQCRQ, TAP1, TMEM134, PLAAT4, SHISA5, NPLOC4, SYNJ2BP, SARAF, FDFT1, GCDH, WBP1, CTSF, DBI, FAM50B, PLAAT3, TVP23C-CDRT4, TXNDC17, TNNT1, MUL1, ZSWIM3, DOK4, MID1IP1, C1orf53, FKRP, LYSMD1, COX7A2L, CYB561D2, RAB11B, MTA3, NME3, COPZ2, MRPL43, ADCK1, TEAD2, TAF1C, KAT8, KNOP1, ABCB9, SLC7A5, USE1, PIH1D1, NDUFA2, EXOC7, ATP5MC3, CD99, COL3A1, NEIL1, NCBP2AS2, LAMB3, POR, SFXN4, LOC102723553, TMEM14B, MYBPH, HAX1, SMG6, ILK, IFI35, WARS1, MFF, SLC50A1, TIMP3, FADD, ZNF544, DHRS12, FLYWCH2, IFFO2, PKNOX2, VAMP2, LOXL2, CIAPIN1, CRELD1, NDUFS7, GPT2, NDUFC2, STEEP1, COA3, DXO, PSMB6, MMP24OS, WWTR1, U2AF1, POLG, HCFC1R1, C19orf25, DERL1, CUEDC2, PFDN1, SLC26A6, SGCA, DELE1, CYSRT1, TOX4, OXLD1, SLC39A13, NENF, DDX39B, RBP1, CHMP2A, SUMO3, CLSTN3, MAML3, TMEM38A, CHTF8, PFKFB3, ACAD9, SIL1, CALR, ZNHIT1, WDR25, GSTM1, GRB2, RPL7A, CCNY, LIMD2, POLL, QPRT, TEAD4, MRPL9, AK1, GSN, ARHGEF2, PRUNE1, PSMB5, C1orf54, ZNF576, EIF4A3, TMEM132A, C1QBP, ADAM19, ZFYVE21, RPUSD2, CCNL2, EEF1A1, AIP, CCND3, PDZD11, FOXK1, SDF2, ARF1, PCBP2, TMEM98, PARL, RGS3, ANKRD33B, ZC3HC1, ZNF346, LYST, UBL7, ARFGAP2, MAP7D1, MRPS14, PKM, SEPTIN9, HEXA, LRP5, NAPA, AACS, DDX49, HINFP, RETREG2, UTP11, ACOT8, CSRNP1, DNHD1, DCAF12, TRAF3, DPH1, ZNF582, MED15, LRRFIP2, RNF7, ARF5, PDSS2, MAGED1, LGALS3BP, HOMER3, BACC1, VPS37B, IFI6, MYH9, EHD3, COX5B, MFGE8, OCEL1, ZC3HAV1, IER5L, UBE2E2, PPP1R18, S100A4, PCSK1N, RAMP1, TUBB, UBA52, MRPL32, KXD1, PGD, RIC8A, MAD2L1BP, WDR20, ZSCAN5A, ATF4, RNF5, NTMT1, COPZ1, LRRC28, MCAT, BRD2, KTI12, RRP12, MPPE1, NICOL1, DUSP23, GATAD2A, SLC61A1, TAGLN, DACT3, CTNND1, TMEM150A, GLYR1, FAM219A, FKBPL, TOR3A, PCGF1, SCRN2, PGAM1, OAZ1, PRR5, PDCD2, TMED4, SEPTIN5, GPX4, NDUFB2, NFKB2, RNF115, TRIM16, RHBDD2, ZDHHC24, BRD4, PDLIM7, PPIB, DMAC2L, SLC27A1, ETHE1, DMWD, INPPL1, LRRC73, ZNF18, FAHD2A, SLC39A3, SNX21, SLC35C1, FAM53C, ZFAT, IPPK, HEATR5A, HMOX2, C4B, MRPS26, CCS, ACOT2, DNAL1, ZNF138, TPP1, SMARCB1, SLC67A1, SUGP2, TMUB2, SNAP47, RMC1, SNX15, PIK3R2, ENDOV

Column: 41598_2025_16523_MOESM6_ESM.xlsx-Sheet14_EarlyUp_Isoform__RNA-Gene_name
Genes (789): SLC16A13, PKP1, MCOLN1, MUL1, ZC3HC1, COX5A, PCGF1, DGCR6L, ORAI3, TREH, TPP1, CIAPIN1, IFFO2, ACTN1, FDX2, DBN1, ARF1, TXNL4A, PHF1, TRIM16, FKBPL, UMAD1, ZNHIT1, MRPS26, NDUFAF8, PTGDS, FTCDNL1, COMMD5, MYDGF, LGALS3BP, FLYWCH2, GARS1, SLC39A3, EXOC7, PRR5, SPNS1, C1R, PDZD11, PCED1A, SLC61A1, NPR2, KLHDC3, TMEM223, ACTR10, PSMB5, YKT6, TEF, FADS2, BLCAP, CIMAP3, ILK, PGD, ADAMTS7, VPS37C, TPD52L2, ADGRE5, SUMO3, MRPL18, ZNF425, TGFBI, CLBA1, ZSWIM8, CCNY, NTMT1, CCS, C5orf46, COA3, CYB5D2, RNF31, MFF, HCFC1R1, GEMIN8, GMIP, MOB3C, RPL30, PRMT2IP, ZNF576, NDUFAF3, RAB32, CHMP2A, NSFL1C, UPP1, MED19, AHNAK, DIMT1, ZDHHC24, ZFAT, MRGBP, RNF181, REEP5, OTUB1, AACS, DEGS1, PCCB, SLC48A1, SGSH, MIEF2, MARK4, U2AF1, MORC2, TMEM141, RNF5, IPPK, EHD3, P3H4, ATP5MC3, ZNF586, PEDS1, HGS, RCE1, PEF1, NAPA, MRPL43, NCDN, DOK4, MPST, GPC2, WWTR1, ACOT1, MAU2, TPI1, TAGLN, COX5B, COMMD7, SPARC, SPATA2, NDUFB2, HOMEZ, ABCF3, TRMU, MACROD1, MAGED2, TMEM14B, MSRB1, CLSTN3, BRD2, RAB11B, TMEM167A, TPRG1L, EXD3, EDC3, NFKB2, HIGD2A, RMC1, HEXA, MED27, TCTA, GRB2, REX1BD, HSCB, RAB5B, TVP23C-CDRT4, PTGES3L, SEPTIN9, WDR25, ACOT8, COPZ2, CIZ1, MPPE1, DHRS3, EIF4A3, DPYSL4, MMP24OS, CDK10, CRTAP, MAZ, MRPL9, M6PR, RAB40B, NME3, MPRIP, AK1, PLSCR3, TMCC1, ARPC5L, ZNF853, PSMD3, ZNF18, AJM1, PDSS2, CD151, OAZ3, ECH1, MIF4GD, STOML1, HCST, ACCS, INSIG1, LGMN, IRF7, GOSR2, NUDCD3, RPP21, KDM2A, PDK2, KDELR3, LTAP1, SIK3, MRPS18A, PGS1, ATP6V0B, RFXANK, HEATR5A, GALM, DUSP23, TMEM134, SNAP47, PSMB7, ZNF394, GAB2, NANOS3, PSMD4, STARD10, SWSAP1, SIL1, CTSA, GABARAP, SMARCB1, MARS2, CNNM4, RRP12, RAB24, CNPY3, WDR55, PDHA1, PCSK1N, TBC1D13, HOMER3, COX7A2L, PHLDA3, POLL, PDHB, GUCA1B, CXCL12, NCBP2AS2, SAYSD1, ZNF28, ITGB5, SYNJ2BP, SLC67A1, TEAD4, TMEM231, ETHE1, DGLUCY, PEX19, ZACN, YWHAE, CALR, EIF3G, DNTTIP1, ENDOV, MOAP1, EI24, C15orf40, RNF7, LRRC73, CSRNP1, COASY, MRPS7, AGRN, VASH1, SPSB2, NENF, HLA-E, GSN, SLC25A51, ATP6V1F, TUBB, GGA3, SLC26A6, RAB7B, FNBP1, BOLA1, COX14, C19orf12, MTERF1, RETREG2, ITFG2, TXNRD2, CCDC32, AOPEP, MAF1, HM13, PRDX2, DHRS12, MRPL57, RPUSD2, CHMP7, LOXL2, TMEM38A, HLX, CYB561D2, TTC5, OTUB2, VAMP8, CTNND1, THTPA, NINJ1, SLC3A2, PIP4P1, PIM2, GATAD2A, IFI35, ADAMTS12, DNPEP, SCRN2, LRIG1, HADHB, IL32, ZNF513, ABCA2, SAMD14, PFKFB3, NPC2, INPPL1, RNF220, MFGE8, MZF1, EIF3I, MGAT4B, CLTA, FKBP11, LYST, KTI12, SMC6, CD81, GDPGP1, TEX261, TAP1, CCNL2, SHFL, TMEM138, ARFGAP2, GPC4, TMEM41A, ZSCAN5A, TNNT1, YARS1, MAML3, DPH1, RIC8A, GPR137, RNF121, SLC39A4, DENND5A, MOCS3, KXD1, NDUFC2, NOMO2, ATP1B3, TRAF3, PPIB, TRIB1, DACT3, POLR2G, TNNT2, RHOA, COQ4, PITPNM1, TRIM8, R3HCC1, DDX49, ATF4, MTFR1L, MFSD11, DGCR6, RNF19B, TUFT1, ZNF346, ZDHHC4, TMEM8B, WARS1, CBLB, HSP90AB1, DERL1, BCL2L13, IER5L, FAM219A, SEC13, BAG6, PALM, DCAF12, SH2B3, PDLIM7, STK25, FOSL2, C2orf68, SLC25A17, ADRM1, EEF1A1, VMAC, AIMP2, COPS7A, FKBP10, GPT2, PTPMT1, TMED3, PRDX1, DMAC2, TMEM53, VAMP2, C1orf122, ABCB9, KAT8, S100A4, SMIM11, AGT, COPZ1, SLC27A1, STEEP1, CCDC126, FADD, ZNF324, ADAM19, DPAGT1, SNRNP200, MYH9, TPM2, GLYR1, MAP7D1, COPE, SNX21, BID, MAP1LC3A, NDUFS3, VPS33A, NME1, CTSF, MTG1, TIMP3, TOMM7, METTL13, USE1, TRAPPC2L, ATP6V0C, EIF6, CD63, PDLIM1, CIAO1, CBR1, PSMG4, MRPL24, NDUFS7, SLC39A11, FRAS1, SCAI, B4GALT5, CISD3, PIH1D1, PRCC, AIP, PKM, POLG, ARHGEF2, GALNS, ATP5PF, CCND3, NRL, PIK3R2, RABL2B, TPM1, CHIC2, RPS28, PWWP2B, DNAJC14, MARCHF2, LYSMD1, TSPAN14, C4A, MID1IP1, ERBB2, TMEM234, C1S, ROGDI, NEU1, SIRT4, SUGP2, PARL, DMWD, ZFYVE21, KRTCAP2, SDF2, SARAF, FAHD2A, SERINC2, SWI5, ZNF226, C19orf25, PPP1R15A, RPS19, RBP1, SLC7A5, FAM219B, TMEM150A, SDSL, FOXO4, FKRP, SLC39A13, PDLIM5, PHC1, ECSIT, UBAC2, TMEM132A, SLC43A2, POLR2E, TMEM198, BRD4, TMED4, SYNGR1, ATXN7L3B, ATOSB, FLCN, GSTM1, PLAAT4, CARHSP1, FDFT1, SSC5D, C19orf53, NEIL1, CAMK2G, DELE1, ANXA6, CNDP2, ZNF544, COA8, CDK11A, AHSA1, PGLS, WBP1, POLR2J, EXOC3, FAM222A, LRRC28, CTSD, DXO, TMUB2, FBXO44, TADA3, CYSTM1, CLU, GNPTG, UBE2D4, FAM50B, RSU1, RALY, ANKRD33B, RNH1, TOMM22, TOX4, LAGE3, RNF227, NUDT18, NPLOC4, PFDN1, ATP6V0A1, UROD, RNF41, ZSWIM7, C20orf96, PLAAT3, IFI6, NCS1, ACAD9, DCTN2, RPL15, MED15, TGFB1, ZNF880, LRP10, ATPAF2, TMEM205, HK1, NCKAP5L, CS, DNHD1, TBC1D25, TOR1B, RGS3, NRIP2, TAF1C, IFITM1, C4B, GRN, OCEL1, PPP1R14B, MTA2, PCBP2, IER3, TNFRSF10B, PRAG1, MRPS14, SCRIB, LOC102724594, HAX1, ACOT2, GCDH, VPS25, HINT2, VPS37B, RPL7A, DMAC2L, MED10, PRDM11, MAD2L1BP, PRUNE1, TOR1A, PKNOX2, OXLD1, MAX, DDX39B, BACC1, MDH1, GUK1, HSD11B1L, TMEM233, OAZ1, ACADVL, STEAP3, LIN7B, ENO3, HSPA5, TNK2, SLC8B1, OGFR, ZNF875, C1orf53, CCDC28B, BET1L, EPS15L1, GLMP, PPP1R18, DBI, SPATA24, FBXW5, PARP3, PPIA, GPX4, NICOL1, OSR2, TEAD2, EXTL1, PSMG2, NMNAT1, TM9SF1, BTG2, C1QBP, ZC3HAV1, MYO18B, MAGEH1, RGS19, LRP5, CLP1, SPG7, KNOP1, STAT3, SLC29A1, ARMCX5-GPRASP2, MRPL32, TMEM98, RAMP1, ISOC2, ZNF814, CYSRT1, LAMB3, UQCR10, DES, PSMB6, PTPA, ANGPTL6, ARFIP2, C1orf54, AMMECR1L, MDK, SMG6, NOP56, METTL2B, PDIA3, TALDO1, ADGRL1, HMOX2, SEPTIN5, MOCS1, ADCK1, TSTD1, DDAH2, SLC50A1, KATNB1, ARF5, PDLIM2, FAM53C, RER1, ELP5, MTA3, RHBDD2, PGPEP1, TXNDC17, LRRFIP2, PML, TRPT1, SSU72, ZNF587, ZSWIM3, UTP11, MED9, SPATA33, UQCR11, SNRPC, MICU1, SFXN4, WDR20, ZNF138, CRELD1, SCAMP2, MED8, CIB1, ELK1, CDIP1, COL3A1, PHLDB1, PDCD2, FLOT2, MOSPD3, ALAS1, MCAT, HAGH, EIF3K, ZNF582, PGAM1, TRAPPC3, LPCAT3, CLCN7, UBE2E2, FHL3, MLST8, FHOD3, SLC35C1, TEX264, ATP6V0D1, IMP3, FOXK1, MAGED1, RPS21, HINFP, UBAP2L, EIF1AD, POR, FCGRT, DNAL1, ZSWIM4, DAZAP1, ABLIM3, RBM4, TM6SF2, TOR3A, DNAJA3, UBL5, POFUT2, UBA52, SHISA5, MYBPH, TMEM219, BLVRA, ORMDL3, RPS6, SNX15, SGCA, MOGS, MRPL55, RNF115, MSN, PEA15, HYPK, NDUFA2, QDPR, NAGK, CNP, UBL7, UQCRQ, ISCU, CUEDC2, COX17, IFITM3, QPRT, LIMD2, TLCD5, SRPRB, CHTF8, SERPINB6, CD99
